Gene lists read by software from the paper's tables and supplementary files (Rummagene). Names were converted to human gene symbols, whatever the organism studied; row order is not kept.

Genes (12): CCL11, CCL25, CCR9, FOXP3, ICOS, IFNG, IL17A, JAK3, TGFB1, TNFRSF4, TNFSF4, TSLP
Column: Table_1.docx-0-TABLE_S1_Primers_and_Probes_for_qRT-PCR
Caption: Click here for additional data file

Paper: PMC7719808
